Paper: PMC3686761
Source: Rummagene, which extracts columns of genes from supplementary tables. Genes are given as human symbols even where the study used another organism, and not in the table's order.

Column: pone.0065491.s001.xlsx-PSGs_dolphin-ENSEMBL_ID
Caption: terminal branch was labeled as foreground branch we found 448 (5.7%) positively selected genes (**Table S1**)  List of all genes included in this study and the positively selected genes found in the dolphin and cow lineages. (XLSX)  Click here for additional data file
Genes (358): ABCC9, ABTB1, ACIN1, ACKR4, ACO2, ACTRT2, ADAM9, ADPRH, ADTRP, AGRP, AHR, AIF1, AIRIM, AKAP3, AKIP1, ALS2CL, ANGPT1, ANKAR, AP2A2, AP3B1, APOA2, APP, AQP2, ARHGAP11A, ARHGAP29, ARHGAP36, ARHGAP44, ARMH3, ARPC3, ASB17, ASPA, ASPHD1, ATP13A1, ATP6V1D, AXDND1, BACH2, BANP, BCL6, BICDL2, BMERB1, BPGM, BRD7, BRSK1, C14orf93, CA14, CACUL1, CCDC33, CCDC9B, CCL26, CCM2, CCNB1IP1, CCP110, CD2, CD5, CDADC1, CDH15, CDH3, CELF2, CENPC, CEP15, CEP170B, CHAF1A, CHD4, CHL1, CHODL, CHRNA5, CIDEC, CIMAP3, CLCA4, CLN5, CMTM2, CMYA5, CNOT4, COPS7A, CORO2A, CRHR2, CRISP2, CS, CSMD1, CTSZ, CXCR6, CXorf58, CYP24A1, DCAF10, DCLK3, DCST1, DCT, DEFB123, DHRS13, DHX34, DNAJB14, DNAJB7, DNAJC12, DNM1L, DPP9, DPPA4, DUSP10, DZIP1, ECM1, EHD3, EIF2AK3, EIF2S2, ENAM, ENGASE, ENTPD6, EPHB4, EPS8, FAAP24, FAIM, FASTKD2, FBXO2, FCRLA, FHL1, FOS, FOXO3, FOXP2, FREM1, FSTL4, FXN, GALNT15, GARIN3, GCM1, GDAP1L1, GDF9, GHDC, GHSR, GIGYF1, GNB5, GOLGA3, GOLPH3L, GRAP, GREB1, GTSF1, HARS1, HIRIP3, HNRNPR, HPD, ICAM3, IFNAR2, IFNGR2, IFRD1, IFTAP, IL17RA, IL2, IL33, IL5, ILDR1, INKA1, INTS5, IQCE, ITPRID2, JAML, KAT5, KCNJ13, KCNK4, KIAA0319L, KIRREL1, KLHL18, KRTDAP, LCOR, LEF1, LGALS3BP, LIN28A, LOXL2, LPCAT1, LPCAT3, LRP1, LRPAP1, LRRC2, LTBP2, LTF, M1AP, MAU2, MDFI, MED24, MEGF8, MET, METAP2, METTL24, MINDY1, MRPL37, MRPL51, MRPL52, MSS51, MTF1, NADK, NAXD, NCAPD2, NEDD1, NES, NKX2-6, NME4, NOS1, NOSTRIN, NPC1, NPM1, NPNT, NR0B2, NRIP2, NSUN4, NT5C1A, NUP37, NXF1, NXF3, OARD1, OGDH, OSBPL2, OTUD4, P2RY14, PAQR3, PARP9, PARVA, PCDH9, PCNX4, PDIA3, PDIA4, PER1, PEX11A, PEX6, PFN1, PGA3, PGAM2, PHF3, PIK3CB, PIK3CD, PKN3, PLEKHM3, PLEKHN1, PLN, PLPPR4, PLXNB2, PLXNB3, PNLIP, PNN, POLR2F, POMT1, POU2F3, POU4F2, PPP1R12C, PPP1R15A, PPP1R26, PRDX2, PRELID3A, PREX2, PRX, PTCH1, PTGER4, PTPRN, RAB3GAP1, RAD51D, RARRES2, RAVER2, RBM23, RBP2, RBSN, REEP3, REL, RFX7, ROBO4, RPL26, RPTOR, RSL1D1, RSPO2, RWDD4, SAMD15, SEC14L5, SEMA4B, SERINC3, SERPINF1, SESN2, SF3B3, SH3BP4, SIGMAR1, SIRT2, SKA2, SLC12A9, SLC19A3, SLC25A37, SLC35A1, SLC9A4, SMAD1, SMCO3, SMDT1, SMS, SMYD2, SPARC, SPAST, SPATA2L, SPATA32, SPHK1, SPMIP5, SPRYD3, SPTBN5, SRC, SRGN, SRSF7, STK11IP, STK32A, STXBP5L, STXBP6, SURF2, SUSD1, SYNM, SYT13, SYTL1, TAB2, TAF7L, TAP1, TBK1, TCF4, TDG, TEX47, TFAM, TGM3, THOC6, THSD7A, TKT, TMEM127, TMEM270, TMEM94, TMIGD2, TMOD2, TOMM34, TOP3A, TOR1AIP2, TPCN2, TPPP2, TRIM63, TROAP, TTC27, TTC28, TTYH2, UPP1, URB2, URI1, USP46, USP53, VEZF1, VSIG1, VWA7, WDFY1, WDR17, WDR41, WDR90, WDR91, WDTC1, WIPF1, WRN, WWP2, YIPF4, ZBTB20, ZBTB7B, ZFYVE1, ZMAT3, ZMAT4, ZNF189, ZNF574, ZSWIM4

Column: pone.0065491.s001.xlsx-PSGs_dolphin-Gene_Symbol
Genes (368): AATF, ABCC9, ABTB1, ACIN1, ACO2, ACTRT2, ADAM9, ADPRH, ADTRP, AGRP, AHR, AIF1, AIRIM, AKAP3, AKIP1, ALS2CL, ANGPT1, ANKAR, AP2A2, AP3B1, APOA2, APP, AQP2, ARHGAP11A, ARHGAP29, ARHGAP36, ARHGAP44, ARMH3, ARPC3, ASB17, ASPA, ASPHD1, ATP13A1, ATP2A3, ATP6V1D, AXDND1, BACH2, BANP, BCL6, BICDL2, BMERB1, BPGM, BRD7, BRSK1, C14orf93, CA14, CACUL1, CCDC33, CCDC9B, CCL14, CCL26, CCM2, CCNB1IP1, CCP110, CD2, CD5, CDADC1, CDH15, CDH3, CELF2, CENPC, CEP15, CEP170B, CHAF1A, CHD4, CHL1, CHODL, CHRNA5, CIDEC, CIMAP3, CLCA4, CLN5, CMTM2, CMYA5, CNOT4, COL25A1, COPS7A, CORO2A, CRHR2, CRISP2, CS, CSMD1, CTDSPL, CTSZ, CXCR6, CXorf58, CYP24A1, DCAF10, DCLK3, DCST1, DCT, DEFB123, DHRS13, DHX34, DNAJB14, DNAJB7, DNAJC12, DNAJC25, DNM1L, DPP9, DPPA4, DUSP10, DZIP1, ECM1, EHD3, EIF2AK3, EIF2S2, ENAM, ENGASE, ENTPD6, EPHB4, EPS8, FAAP24, FAIM, FASTKD2, FBXO2, FCRLA, FHL1, FOS, FOXO3, FOXP2, FREM1, FSTL4, FXN, GALNT15, GARIN3, GCM1, GDAP1L1, GDF9, GHDC, GHSR, GIGYF1, GNB5, GOLGA3, GOLPH3L, GRAP, GREB1, GTSF1, HARS1, HIRIP3, HNRNPR, HPD, ICAM3, IFNAR2, IFNGR2, IFRD1, IFTAP, IL17RA, IL2, IL33, IL5, ILDR1, INKA1, INTS5, IQCE, ITPRID2, JAML, KAT5, KCNJ13, KCNK4, KDM3A, KIAA0319L, KIRREL1, KLHL18, KRTDAP, LCOR, LEF1, LGALS3BP, LIN28A, LOXL2, LPCAT1, LPCAT3, LRP1, LRPAP1, LRRC2, LRRC57, LRTM3, LTBP2, LTF, M1AP, MAMLD1, MAU2, MDFI, MED24, MEGF8, MET, METAP2, METTL24, MINDY1, MRPL37, MRPL51, MRPL52, MSS51, MTF1, NADK, NAXD, NCAPD2, NEDD1, NES, NKX2-6, NME4, NOS1, NOSTRIN, NPC1, NPM1, NPNT, NR0B2, NRIP2, NSUN4, NT5C1A, NUP37, NXF1, NXF3, OARD1, OGDH, OSBPL2, OTUD4, P2RY14, PAQR3, PARP9, PARVA, PCDH9, PCNX4, PDIA3, PDIA4, PER1, PEX11A, PEX6, PFN1, PGA3, PGAM2, PHF3, PIK3CB, PIK3CD, PKN3, PLEKHM3, PLEKHN1, PLN, PLPPR4, PLXNB2, PLXNB3, PNLIP, PNN, POLR2F, POMT1, POU2F3, POU4F2, PPP1R12C, PPP1R15A, PPP1R26, PRDX2, PRELID3A, PREX2, PRX, PTCH1, PTPRN, RAB3GAP1, RAD51D, RARRES2, RAVER2, RBM23, RBP2, RBSN, REEP3, REL, RFX7, ROBO4, RPL26, RPTOR, RSL1D1, RSPO2, RWDD4, SAMD15, SEC14L5, SEMA4B, SERINC3, SERPINF1, SESN2, SF3B3, SH3BP4, SIGMAR1, SIK3, SIRT2, SKA2, SLC12A9, SLC19A3, SLC25A37, SLC35A1, SLC9A4, SMAD1, SMCO3, SMDT1, SMS, SMYD2, SPARC, SPAST, SPATA2L, SPATA32, SPHK1, SPMIP5, SPRYD3, SPTBN5, SRC, SRGN, SRSF7, STK11IP, STK32A, STXBP5L, STXBP6, SURF2, SUSD1, SYNM, SYT13, SYTL1, TAB2, TAF7L, TAP1, TBK1, TCF4, TDG, TEX47, TFAM, TGM3, THOC6, THSD7A, TKT, TMEM127, TMEM270, TMEM94, TMIGD2, TMOD2, TOMM34, TOP3A, TOR1AIP2, TPCN2, TPPP2, TRIM46, TRIM63, TROAP, TTC27, TTC28, TTYH2, UPP1, URB2, URI1, USP46, USP53, VEZF1, VSIG1, VWA7, WDFY1, WDR17, WDR41, WDR90, WDR91, WDTC1, WIPF1, WRN, WWP2, YIPF4, ZBTB20, ZBTB7B, ZFYVE1, ZMAT3, ZMAT4, ZNF189, ZNF574, ZSWIM4

Column: pone.0065491.s001.xlsx-PSGs_cow-ENSEMBL_ID
Genes (429): ABL1, ACADL, ACAP1, ACSL4, ACVR2A, ADAR, ADAT1, ADGRA2, ADGRB2, ADGRF1, ADNP2, ADPRH, AEBP1, AFF4, AGPAT2, AHCYL2, AKAP1, AKNAD1, ALDH1L1, ALX3, ANKEF1, ANPEP, ANXA13, ANXA5, AP3B2, AP3D1, APAF1, ARHGAP18, ARHGAP21, ARHGAP39, ARHGAP44, ARHGAP5, ARHGEF19, ARHGEF9, ARID5B, ARMC2, ARMH3, ARPC5L, ASAP2, ATOSB, ATP1B3, AXIN2, B3GAT1, BMERB1, BMP1, BPIFC, BTAF1, BTN1A1, C16orf46, C19orf38, C22orf23, C9, CACNA1C, CALCB, CALM3, CANT1, CCDC15, CCDC33, CCDC59, CCDC80, CCDC88C, CCKAR, CCT6A, CD101, CD2, CD226, CD27, CD37, CD38, CD6, CD93, CDHR3, CDK12, CDK19, CDSN, CENPC, CEP170B, CEP290, CERS3, CFAP251, CHD6, CHL1, CHRNA3, CHRNE, CHRNG, CIART, CIZ1, CLCA4, CLDN17, CLIP4, CLTA, CLTC, CLU, CNFN, CNR2, COG6, COG7, CRAMP1, CRHR1, CRY1, CSNK1E, CTC1, CTR9, CYB5R3, CYP27B1, DALRD3, DENND4C, DERL1, DGKI, DHX38, DKKL1, DLGAP2, DNAJA3, DNASE1L3, DNM1L, DSC3, DXO, DZIP1, ECSIT, EFCAB5, EIF4E2, EIF4G1, EML2, ENTPD3, EPGN, EPHA8, EPHB6, ERCC6, ESCO2, ESYT3, EXOC3L4, EZR, FA2H, FAM120B, FAM131C, FAM184B, FAM53B, FCGRT, FCRL5, FER1L6, FGL2, FHOD1, FLNA, FLVCR1, FMO2, FNDC3B, FOXP2, FRMPD4, FSAF1, FSHB, GAS2L3, GDPD1, GHDC, GIMAP8, GJB7, GPAT2, GPBP1L1, GPR137, GPR156, GTF3C3, GUF1, GZF1, H2AC20, HAUS3, HAUS6, HDLBP, HERC4, HGFAC, HHATL, HSPA12B, HSPBAP1, HYAL1, HYCC1, HYCC2, ICAM3, ICE2, IDH3G, IFNAR1, IFNGR2, IFT56, IFT80, IGFBP6, IL17RA, IL23R, IL5RA, ILKAP, INO80, INPP5F, INTS5, INTS6L, IQCC, IQCF5, IQCH, ITGA6, ITGB4, ITPRID1, KCNH2, KCNK5, KCNV2, KCTD3, KCTD7, KLF17, KLHDC8A, KLHL26, KY, LAMC2, LAMP3, LASP1, LCN6, LGALS2, LGALS3BP, LHX3, LINS1, LMNB1, LPCAT4, LRIT2, LRRC18, LRRC31, LRRC45, LTA4H, LTBP3, LY6D, M1AP, MAP1LC3B, MAPK8IP1, MAPK8IP3, MARCO, MATCAP2, MATK, MC4R, MCF2L, MDC1, MED25, MED8, MEPE, METTL5, MGAT4B, MICOS13, MIEN1, MIGA1, MOV10L1, MRPL13, MS4A1, MSANTD1, MYO15A, MYOZ1, NCAPD2, NDUFA10, NDUFA2, NDUFB8, NEIL1, NIPAL3, NPAT, NPM1, NPNT, NSL1, NTRK1, ODAM, ODC1, OLFM4, OLR1, ORC4, OTOA, OTP, OTUD6A, PAPSS1, PARK7, PARP14, PAX3, PCDH19, PCNX4, PCYT1A, PDE4A, PDE4C, PDE6A, PER2, PES1, PEX12, PGM3, PIK3CD, PINK1, PIWIL2, PKD2L1, PLD3, PLEKHH1, PLXNA1, PLXND1, PNMT, POF1B, PPARD, PPARGC1B, PPP1R10, PPP1R12C, PPP1R26, PRKAG3, PRKRIP1, PRR5L, PTGFR, PTGR3, PXDN, QARS1, RAPGEF4, RBM10, RBM44, RFX1, RGP1, RGS19, RIPOR3, RMP64, RNF214, RNF26, RNF40, ROBO3, RPS23, RPS6KL1, RPUSD2, RRN3, RS1, S1PR4, SAMD15, SAV1, SCAMP1, SCAMP3, SCN1B, SCNN1G, SCYL2, SELENBP1, SEMA4A, SENP1, SGO2, SHANK2, SIRAL2, SIRPA, SIT1, SKAP2, SLAMF9, SLC15A1, SLC19A3, SLC24A4, SLC25A16, SLC29A2, SLC34A1, SLC34A2, SLC4A11, SLC4A3, SLITRK6, SMIM8, SNAPC4, SNAPC5, SNRK, SOHLH2, SP4, SPATA6L, SPATA7, SPIRE2, SPTBN5, SSPN, SSR2, STAT2, STAU2, STK32A, STX18, SUSD1, SYBU, SYTL1, TAF1C, TAS1R3, TASOR, TAX1BP1, TBC1D2, TCAF2, TCF4, TDRKH, TEDC2, THOC3, THRB, THY1, TINF2, TIPE2, TKTL1, TLE3, TM9SF2, TMC4, TMEM106C, TMEM150A, TMEM94, TMIE, TMT1A, TMTC1, TNFRSF11A, TNFSF13B, TNP1, TRAF1, TRAF3IP3, TRAPPC3, TREM1, TRIM35, TSPAN2, TSTD2, TTBK2, TTC28, TTC29, TTC39C, TULP1, UBE2H, UBP1, UFM1, USF1, USF3, USP40, USP5, VCAM1, VDAC3, VMA22, WARS1, WDR4, WDR91, WDTC1, WEE2, WNT4, WNT6, WRN, YJU2B, ZBTB17, ZBTB4, ZBTB43, ZBTB7B, ZDHHC4, ZNF207

Column: pone.0065491.s001.xlsx-PSGs_cow-Gene_Symbol
Genes (426): ABL1, ACADL, ACAP1, ACSL4, ACVR2A, ADAR, ADAT1, ADGRA2, ADGRB2, ADGRF1, ADNP2, ADPRH, AEBP1, AFF4, AGPAT2, AHCYL2, AKAP1, AKNAD1, ALDH1L1, ALX3, ANKEF1, ANPEP, ANXA13, ANXA5, AP3B2, AP3D1, APAF1, APOC2, ARHGAP18, ARHGAP21, ARHGAP44, ARHGAP5, ARHGEF19, ARHGEF9, ARID5B, ARMC2, ARMH3, ARPC5L, ASAP2, ATOSB, ATP1B3, AXIN2, B3GAT1, BMP1, BPIFC, BTAF1, BTN1A1, C9, CACNA1C, CALCB, CALM3, CANT1, CCDC15, CCDC169, CCDC33, CCDC59, CCDC80, CCDC88C, CCKAR, CD101, CD2, CD226, CD27, CD37, CD38, CD6, CD93, CDK12, CDK19, CENPC, CEP170B, CEP290, CERS3, CFAP251, CHD6, CHL1, CHRNA3, CHRNE, CHRNG, CIART, CIZ1, CLCA4, CLDN17, CLIP4, CLTA, CLTC, CLU, CNFN, CNR2, COG6, COG7, COL25A1, CRAMP1, CRHR1, CRY1, CSNK1E, CTC1, CTR9, CYB5R3, CYP27B1, DALRD3, DENND4C, DERL1, DGKI, DGKK, DHX38, DKKL1, DLGAP2, DNAJA3, DNASE1L3, DNHD1, DNM1L, DSC3, DXO, DZIP1, ECSIT, EDDM3B, EFCAB5, EIF4E2, EIF4G1, EML2, ENTPD3, EPGN, EPHA8, EPHB6, ERCC6, ESCO2, ESYT3, EXOC3L4, EZR, FA2H, FAM120B, FAM131C, FAM184B, FAM53B, FCGRT, FCRL5, FER1L6, FGL2, FHOD1, FLNA, FLVCR1, FMO2, FNDC3B, FOXP2, FRMPD4, FSHB, FSIP2, GAS2L3, GDPD1, GHDC, GIMAP8, GJB7, GPAT2, GPBP1L1, GPR137, GPR156, GTF3C3, GUF1, GZF1, HAO1, HAUS6, HDLBP, HERC4, HGFAC, HHATL, HSPA12B, HSPBAP1, HYAL1, HYCC1, ICAM3, ICE2, IDH3G, IFNAR1, IFNGR2, IFT56, IFT80, IGFBP6, IKBKE, IL17RA, IL23R, IL5RA, ILKAP, INO80, INPP5F, INTS5, IQCC, IQCF5, IQCH, ITGA6, ITGB4, ITPRID1, KCNH2, KCNK5, KCNV2, KCTD3, KCTD7, KLF17, KLHDC8A, KLHL26, KY, LAMC2, LAMP3, LASP1, LCN6, LGALS2, LGALS3BP, LHX3, LINS1, LMNB1, LPCAT4, LRIT2, LRRC18, LRRC31, LRRC45, LRRFIP1, LTA4H, LTBP3, LY6D, MAP1LC3B, MAPK8IP1, MAPK8IP3, MARCO, MATCAP2, MATK, MC4R, MCF2L, MED25, MED8, MEI4, MEPE, METTL5, MGAT4B, MICOS13, MIEN1, MIGA1, MOV10L1, MRPL13, MS4A1, MSANTD1, MYO15A, MYOZ1, NCAPD2, NDUFA10, NDUFA2, NDUFB8, NEIL1, NIPAL3, NPAT, NPM1, NPNT, NRM, NSL1, NTRK1, ODAM, ODC1, OLFM4, OLR1, OR10Q1, ORC4, OTOA, OTP, OTUD6A, PAPSS1, PARK7, PARP14, PAX3, PCDH19, PCNX4, PCYT1A, PDE4A, PDE4C, PDE6A, PER2, PES1, PEX12, PGM3, PIK3CD, PIK3R6, PINK1, PIWIL2, PKD2L1, PLD3, PLEKHH1, PLXNA1, PLXND1, PNMT, POF1B, POLN, PPARD, PPARGC1B, PPP1R10, PPP1R12C, PPP1R26, PRKAG3, PRKRIP1, PSORS1C1, PTGFR, PTGR3, PXDN, RAPGEF4, RBM10, RFX1, RGP1, RGS19, RIPOR3, RNF214, RNF26, RNF40, ROBO3, RPS23, RPS6KL1, RPUSD2, RRN3, RS1, S1PR4, SAMD15, SAV1, SCAMP1, SCAMP3, SCN1B, SCNN1G, SCYL2, SELENBP1, SEMA4A, SENP1, SGO2, SGSM3, SH3KBP1, SHANK2, SIMC1, SIRAL2, SIRPA, SIT1, SKAP2, SLAMF9, SLC15A1, SLC19A3, SLC24A4, SLC25A16, SLC34A1, SLC34A2, SLC4A11, SLC4A3, SLITRK6, SNAPC4, SNAPC5, SNRK, SP4, SPATA13, SPATA6L, SPATA7, SPIRE2, SPTBN5, SSPN, SSR2, STAT2, STAU2, STK32A, STX18, SUSD1, SYBU, SYTL1, TAF1C, TASOR, TAX1BP1, TBC1D2, TCAF2, TCF4, TDRKH, THRB, THY1, TINF2, TIPE2, TKTL1, TLE3, TM9SF2, TMC4, TMEM106C, TMEM150A, TMEM236, TMEM94, TMIE, TMT1A, TMTC1, TNFRSF11A, TNFSF13B, TNP1, TRAF1, TRAF3IP3, TRAPPC3, TREM1, TRIM35, TSPAN2, TSTD2, TTBK2, TTC28, TTC29, TTC39C, TULP1, UBE2H, UBP1, UFM1, USF1, USF3, USP40, USP5, VCAM1, VDAC3, VMA22, WARS1, WDR4, WDR91, WDTC1, WEE2, WNT4, WNT6, WRN, YJU2B, ZAN, ZBTB17, ZBTB4, ZBTB43, ZBTB7B, ZDHHC4, ZNF207
